Source: Rummagene, which extracts columns of genes from supplementary tables. Genes are given as human symbols even where the study used another organism, and not in the table's order.

Genes (1587): AAGAB, AASS, ABCA10, ABCA12, ABCA13, ABCA8, ABCB11, ABCC1, ABCC3, ABCC4, ABCC5, ABCD3, ABHD8, ABR, ABTB3, ACACA, ACAD11, ACAP1, ACOT11, ACP3, ACSL1, ACVR1, ADAM11, ADAM7, ADAM9, ADAMTS10, ADAMTS3, ADAMTS6, ADAMTS7, ADAMTSL5, ADAP1, ADCY10, ADCY8, ADGRA3, ADGRB2, ADGRF4, ADGRG6, ADGRL3, ADK, ADPRHL1, ADRA1B, AEBP1, AEBP2, AFDN, AFG2A, AFG3L2, AGBL1, AGBL4, AGMO, AGPAT2, AGRN, AHCYL1, AHDC1, AHR, AJUBA, AK8, AKAP12, AKAP13, AKAP6, AKAP9, ALDH1L2, ALDH3B2, ALDOA, ALG14, ALG5, ALKBH8, ALPK1, ANGPTL6, ANK1, ANKRD11, ANKRD13B, ANKRD13C, ANKRD13D, ANKRD17, ANKRD28, ANKRD33B, ANKRD45, ANKRD6, ANKUB1, ANO3, ANOS1, ANTKMT, ANTXR1, ANXA10, ANXA13, AOPEP, AP1S3, AP4E1, AP4S1, APBB2, APC2, APOBEC3D, APOL1, ARFIP1, ARHGAP10, ARHGAP15, ARHGAP18, ARHGAP24, ARHGAP32, ARHGAP42, ARHGAP45, ARHGEF16, ARHGEF25, ARHGEF28, ARHGEF3, ARHGEF6, ARID1A, ARID1B, ARID3A, ARID5B, ARL4C, ARMC2, ARMH3, ARPC1B, ARPP19, ARRB1, ART3, ARVCF, ASAP3, ASCL2, ASPSCR1, ASTN1, ASTN2, ATAD2B, ATF3, ATF7IP, ATG10, ATG16L2, ATG7, ATM, ATP10D, ATP6V0A4, ATP8B1, ATP9A, ATRIP, ATRN, AUTS2, B3GNT3, BABAM2, BACE1, BACH2, BAHCC1, BAIAP2, BAIAP2L2, BAZ2B, BBS9, BCAS3, BCHE, BCL2, BCOR, BCR, BDNF, BEST1, BFSP1, BHLHE40, BICD2, BLOC1S3, BLVRA, BMAL2, BMI1, BMP1, BMP7, BMPER, BMPR1B, BRD10, BRI3, BTBD2, BTBD7, BTG3, BTN3A2, C1GALT1, C1QTNF1, C1QTNF12, C1QTNF2, C1QTNF5, C20orf204, C2CD2, C2CD3, C3AR1, C3orf18, C3orf49, C4orf33, C8orf34, C9, C9orf50, C9orf85, CA2, CA8, CAB39, CABCOCO1, CABLES1, CACNA2D1, CACNA2D4, CADM2, CALCRL, CALD1, CALHM2, CAMK1D, CAMK2B, CAMK2N1, CAMK4, CAMKK1, CAMSAP3, CAMTA1, CARD6, CARMIL1, CASP4, CASZ1, CATSPERD, CATSPERE, CBARP, CBFA2T2, CBLB, CBS, CBX4, CCDC13, CCDC172, CCDC178, CCDC185, CCDC61, CCDC9B, CCN5, CCND3, CCPG1, CCSAP, CCSER1, CCSER2, CD109, CD163L1, CD274, CD28, CD58, CD83, CD96, CDC14B, CDC42EP1, CDC42EP2, CDC42EP4, CDC73, CDH12, CDH13, CDH15, CDH2, CDH26, CDH4, CDK17, CDK6, CDKAL1, CDKL2, CDKN2A, CDKN2C, CDON, CDS1, CELSR3, CEMIP, CEP128, CEP152, CEP170B, CERCAM, CERS6, CERT1, CES4A, CFAP144, CFAP251, CFAP46, CFAP58, CFAP70, CFAP74, CFDP1, CFH, CFLAR, CHD9, CHEK1, CHGB, CHL1, CHN2, CHPT1, CHST3, CHST6, CIB1, CLASP1, CLCN1, CLDN10, CLDN11, CLDN7, CLEC2A, CLEC2B, CLIP2, CLIP4, CLMN, CLMP, CLN8, CLPSL1, CMC2, CMTM7, CMYA5, CNN2, CNTN1, CNTNAP2, CNTNAP5, COL11A1, COL18A1, COL23A1, COL24A1, COL26A1, COL27A1, COL4A2, COL4A6, COL5A2, COL9A2, COLEC11, COMMD1, COX10, COX18, CPA6, CPNE7, CPQ, CPT1A, CRACDL, CRADD, CRB3, CRCT1, CREB5, CRIP2, CRTC1, CRYL1, CSMD1, CSMD3, CSPG4, CTBP1, CTHRC1, CTIF, CTNNA1, CTNNA3, CTNND2, CTSS, CTSZ, CTTNBP2, CUBN, CUEDC1, CUX2, CXXC5, CYB561, CYFIP2, CYP27B1, CYP2U1, CYP2W1, CYP3A7, CYP4X1, DAB1, DAB2IP, DACT1, DAGLA, DCBLD1, DCBLD2, DDX10, DENND1B, DENND2C, DENND5B, DENND6B, DERA, DHRS3, DIAPH1, DIAPH3, DIP2B, DIPK1A, DIS3L2, DISP3, DIXDC1, DLC1, DLG2, DLGAP1, DLX2, DMC1, DMD, DNAAF5, DNAH5, DNAH8, DNAI3, DNAJB6, DNAJC15, DNAJC16, DNAJC22, DNAJC5B, DNAL1, DNM1L, DNM3, DNMBP, DOCK10, DOCK5, DOCK6, DOCK7, DOK6, DOK7, DOT1L, DPF1, DPF3, DPYD, DPYSL3, DRAP1, DRC8, DSCAM, DSG3, DTHD1, DTNBP1, DUS1L, DUSP19, DUSP2, DYNC1I2, DYNLL1, DZIP1, EAF2, EBF1, ECE1, EEA1, EEF2KMT, EFCAB11, EFCAB7, EFHB, EFHD2, EFNA5, EGF, EGFL7, EHHADH, EIF4E3, EIF4G3, ELK3, ELOVL1, EMC2, EML6, ENOX1, ENTPD8, ENTREP1, ENTREP2, EP400, EPAS1, EPB41, EPB41L1, EPB41L2, EPC1, EPGN, EPHA3, EPHA6, EPHB4, EPHB6, EPS8, EPS8L1, ERAP1, ERAP2, ERBB4, ERF, ERICH1, ESPN, ESR1, ESRP1, ETV1, EVA1B, EVA1C, EVI5, EXD1, EXD3, EXOC2, EXOC4, EXT1, EYA1, EYA2, EYA4, EYS, FAAP20, FADS3, FAF1, FAH, FAM117B, FAM13A, FAM167A, FAM171A1, FAM184A, FAM20A, FAM227B, FAM241A, FAM241B, FAM24B, FAM50A, FAM90A1, FANCM, FARP1, FARSB, FASN, FBLN5, FBN1, FBRSL1, FBXL2, FBXO25, FBXO32, FBXW11, FBXW7, FCHO1, FER, FERRY3, FES, FETUB, FEZ2, FGD6, FGF18, FGFRL1, FGGY, FGR, FHIP1A, FIBCD1, FKBP4, FKBP5, FLI1, FLVCR1, FMN2, FMNL2, FNDC11, FNDC3B, FNDC4, FOXA1, FOXK1, FOXN2, FOXP2, FRK, FRMD4A, FRMD4B, FRS2, FRYL, FSTL1, FSTL3, FSTL5, FTCD, FTO, FUBP1, FUOM, FUT8, FXN, GAA, GAB1, GABRG3, GABRR3, GADD45G, GALNS, GALNT10, GALNT13, GALNT2, GALNT9, GALNTL6, GAS2, GAS6, GASK1B, GATB, GATD3, GBE1, GBF1, GBP6, GDPD5, GET3, GGA1, GGT7, GIMAP2, GIMAP8, GIPC2, GJC1, GLI3, GLIPR1, GLIPR2, GLIS3, GLRB, GNAI3, GNAT3, GNB1L, GNG12, GNG7, GON4L, GPATCH1, GPC6, GPD2, GPR150, GPR153, GPR176, GPR20, GPR37, GPT2, GRAMD2B, GRB10, GREB1L, GRIA1, GRIK2, GRIN2D, GRM5, GRM7, GRM8, GRTP1, GSDMC, GSDMD, GSE1, GSG1, GSTM1, GTF2F2, GTF3C1, GTPBP10, GUCY1B1, GXYLT2, HACD1, HAGHL, HAPLN2, HAPLN3, HAS3, HBS1L, HCRTR1, HDAC4, HDAC9, HDGFL3, HEATR4, HECW2, HERC3, HES2, HES4, HEY1, HGSNAT, HHAT, HID1, HIF3A, HMCN1, HMGA1, HNRNPF, HOATZ, HOXB1, HOXD11, HPCAL1, HS3ST2, HS3ST3A1, HS6ST2, HSD11B1L, HSD17B11, HSDL2, HSPA4L, HSPBAP1, HTRA1, HTT, HYCC2, IDO2, IGF2BP1, IGF2BP2, IGFBP7, IHO1, IKZF3, IL12RB2, IL17RA, IL17RD, IL1RAP, IL33R, IL40, ILDR1, IMPDH1, ING1, INO80D, INPP4B, INTU, IPCEF1, IRAG2, IRAK3, IRF2, IRF2BP2, IRF2BPL, IRF7, ISM2, ITGA2, ITGB2, ITGB3, ITGB3BP, ITGB8, JADE2, JAK3, JAZF1, JPT1, KALRN, KANK1, KANK2, KANK4, KAT6A, KAT6B, KCNAB2, KCND2, KCNH2, KCNH7, KCNJ12, KCNJ5, KCNMB2, KCNQ1, KCTD16, KCTD3, KDELR3, KDM2B, KDM4C, KDM6A, KIAA0513, KIAA0825, KIAA1217, KIAA1614, KIAA1958, KIF13B, KIF19, KIRREL3, KIZ, KLF1, KLF12, KLF5, KLHL30, KLHL36, KLHL6, KLK6, KPNA1, KREMEN1, KRR1, KRT16, KYNU, L1TD1, LAMA2, LAMA3, LAMA4, LAMA5, LAPTM4B, LARGE2, LARS2, LAT2, LDAH, LFNG, LGALS8, LGR4, LHFPL2, LHFPL6, LIMS1, LIN28B, LIN7B, LINGO2, LIPG, LMF2, LMO3, LMO7, LMTK1, LNPK, LONP2, LOX, LOXL1, LPA, LPCAT1, LPO, LPP, LPXN, LRCH3, LRFN5, LRMDA, LRP11, LRP1B, LRRC28, LRRC43, LRRC49, LRRC69, LRRC8E, LRRN1, LRRN4, LSM6, LSP1, LTBP1, LTBP3, LTBR, LTC4S, LURAP1L, LUZP2, LYPD6, MAB21L4, MACC1, MACF1, MACROD1, MACROD2, MAD1L1, MAD2L2, MAFK, MAGI2, MAGI3, MAML2, MAML3, MAMLD1, MAN2B2, MANBA, MANSC1, MAP1B, MAP2, MAP2K6, MAP3K13, MAP3K7CL, MAP4, MAPK10, MAPK12, MARCHF1, MARCHF4, MARCHF5, MARK3, MARS2, MAST3, MAST4, MATCAP2, MATN3, MB, MBOAT2, MBP, MC1R, MCC, MCF2L2, MCRIP2, MCU, MCUB, MDFIC, MDGA1, ME1, MECOM, MED12L, MED13, MEDAG, MEF2A, MEF2C, MEGF6, MELK, MELTF, MET, METRN, METTL26, METTL8, MEX3D, MFAP2, MGAT4C, MGAT5, MIB1, MIB2, MICAL2, MID1, MIDN, MIER1, MIGA1, MINDY2, MIPOL1, MLIP, MLLT3, MLX, MME, MMP2, MMP25, MMP28, MOB3B, MORN1, MPDZ, MRAP2, MRC2, MRPL1, MRPL4, MRPL41, MRPL51, MRTFA, MSRB3, MT1A, MT1F, MT1M, MTA1, MUC12, MUC2, MUSK, MXRA8, MYCL, MYH14, MYO10, MYO18B, MYO1B, MYO1C, MYO1E, MYO1G, MYO3B, MYO9A, MYOF, MYRF, N4BP2, NAALADL2, NARS2, NBAS, NCAPG2, NCK2, NCKAP1, NCKAP5, NCKAP5L, NCOA2, NCOR2, NDFIP2, NECTIN3, NEDD4, NEDD4L, NEDD8, NEDD9, NEIL3, NEK11, NEK5, NET1, NEURL1B, NFATC1, NFATC3, NFE2L3, NFIA, NFIB, NFIC, NFKB1, NGFR, NHERF2, NHLRC4, NHSL1, NIBAN1, NIBAN2, NICOL1, NKAIN2, NKAIN3, NKPD1, NLGN1, NME7, NMNAT3, NODAL, NOG, NOL4L, NOTO, NOX4, NPAP1, NPAS3, NPB, NPEPL1, NPFFR1, NPHP1, NPTN, NR6A1, NRCAM, NRG1, NRG2, NRP1, NRSN2, NRXN1, NRXN2, NRXN3, NSD1, NSF, NSG1, NT5C2, NT5C3B, NTN4, NTNG1, NTRK2, NUDT14, NUDT3, NUP214, NUP62CL, NUP98, NYAP1, OBSL1, OCIAD2, OCLN, ODC1, ODF2, OLFML2B, OPCML, OPN3, OPN5, ORAI2, ORMDL3, OSBP2, OSBPL10, OSBPL3, OSBPL5, OSBPL9, OSMR, OTUD7B, P4HA3, PACS1, PAK1, PALLD, PALM, PAPPA, PARD3, PARD3B, PARP8, PBX1, PCCA, PCDH15, PCDH7, PCDH9, PCMTD1, PCOLCE, PCSK4, PCSK6, PCSK9, PDCD1LG2, PDE1A, PDE3A, PDE4B, PDE4D, PDE4DIP, PDE6G, PDGFA, PDGFB, PDGFC, PDLIM1, PDLIM2, PDLIM3, PDSS2, PDXK, PDZD4, PDZRN4, PEBP4, PFKFB3, PGF, PHACTR2, PHACTR4, PHEX, PHKB, PHLPP1, PHOX2A, PHTF2, PI4K2A, PI4KA, PIBF1, PIDD1, PIEZO2, PIK3C2G, PIK3CB, PIK3CD, PIM3, PIR, PISD, PITPNC1, PITPNM1, PITX3, PKD1, PKP4, PLA2G4A, PLA2G6, PLA2G7, PLAAT3, PLAC8, PLAGL2, PLB1, PLBD1, PLCE1, PLD1, PLD5, PLD6, PLEC, PLEKHA7, PLEKHG1, PLEKHM3, PLPP2, PLPP4, PLSCR4, PLXDC2, PLXNB2, PNKP, PNMA8B, PNPLA2, POC1A, POU2F1, POU2F2, PPA2, PPARA, PPARG, PPARGC1A, PPM1K, PPP1CA, PPP1R12B, PPP1R14A, PPP1R9A, PPP1R9B, PPP2R5C, PPP2R5E, PRDM12, PRDM16, PRICKLE2, PRICKLE4, PRKACB, PRKCA, PRKCH, PRKD2, PRKG1, PRKG2, PROM1, PROM2, PRR15, PRR16, PRR29, PRR5L, PRRG4, PRRT4, PRSS12, PRTFDC1, PRXL2A, PSAT1, PSMA2, PSPH, PSTPIP1, PSTPIP2, PTDSS1, PTGS1, PTK6, PTP4A2, PTPN14, PTPN2, PTPRC, PTPRD, PTPRG, PTPRK, PTPRM, PTPRZ1, PYCR1, QKI, QPCT, R3HDM4, RAB28, RAB35, RAB3B, RAB3GAP1, RABAC1, RABEP1, RABGAP1L, RABGGTB, RAC1, RAC3, RAD21L1, RAD51B, RAD54B, RALGDS, RAP1GAP2, RAP1GDS1, RAPGEF2, RAPGEF3, RAPGEF4, RARB, RARRES1, RASA3, RASAL2, RASGEF1B, RASSF3, RASSF6, RASSF9, RB1, RBBP8, RBFOX2, RBFOX3, RBMS2, RBMS3, RBPMS, RCC1, REEP3, REEP6, RELL1, RELN, REPS1, RERE, REST, RET, REV1, RFC1, RFC3, RFX1, RFX3, RFX7, RGCC, RGS12, RGS17, RHBDF1, RHBDL1, RHOBTB1, RHOC, RHOT2, RHOU, RHPN2, RIC1, RIMS1, RIMS2, RIN3, RINL, RIPK1, RIPK2, RIPK4, RIPOR3, RMDN2, RNF115, RNF128, RNF17, RNF2, RNF213, RNF217, RNF220, RNF38, RNF43, RNGTT, RNLS, ROBO1, ROBO2, ROR1, RORA, RPS6KA5, RREB1, RTTN, RUNX1, RUNX1T1, RUNX2, RUNX3, RXFP1, RXRA, RYR1, S100A5, SACS, SAMD11, SAMD12, SAMD13, SAMD4A, SAMD9, SAP25, SARDH, SATB2, SBF2, SCAP, SCN3A, SCN7A, SCN9A, SCNN1D, SDCCAG8, SEC22B, SELENOO, SEMA3A, SEMA5A, SEMA6D, SEMA7A, SEPTIN11, SEPTIN9, SERINC3, SERPINB7, SERPING1, SESN1, SETBP1, SFRP1, SGCZ, SGMS1, SH2B2, SH2B3, SH2D2A, SH3BGRL, SH3BP2, SH3KBP1, SH3PXD2A, SH3TC2, SHCBP1L, SHH, SHISA5, SHISAL1, SHOC1, SHOC2, SHROOM3, SIGIRR, SIPA1, SIX5, SKA2, SKI, SKIDA1, SLC10A6, SLC10A7, SLC11A2, SLC12A7, SLC12A8, SLC13A5, SLC16A1, SLC16A12, SLC16A3, SLC19A1, SLC1A2, SLC22A23, SLC22A3, SLC22A4, SLC25A1, SLC25A16, SLC25A21, SLC25A22, SLC25A29, SLC25A33, SLC26A6, SLC27A2, SLC29A1, SLC2A13, SLC2A14, SLC2A5, SLC35A3, SLC35F2, SLC35F3, SLC35H1, SLC38A11, SLC38A2, SLC38A4, SLC38A9, SLC43A2, SLC44A3, SLC46A1, SLC49A3, SLC7A11, SLC7A14, SLC7A5, SLC8A1, SLC8A3, SLC9A5, SLIT2, SLIT3, SLMAP, SLU7, SMAD1, SMARCA2, SMOC1, SMOX, SMTN, SMYD3, SNED1, SNRNP27, SNX22, SNX25, SNX32, SNX7, SNX8, SOCS3, SOS1, SOWAHD, SOX5, SOX6, SP100, SPAG16, SPAG17, SPATA2L, SPATA9, SPIDR, SPINDOC, SPINK5, SPMIP3, SPMIP8, SPNS2, SPOCK3, SPOP, SPRR1B, SPSB2, SPTBN1, SPTLC2, SRC, SRCIN1, SRGAP1, SRPK2, SRSF12, SSBP4, ST3GAL4, ST6GALNAC5, ST7L, STAG1, STAM, STAM2, STAT1, STAT4, STEAP3, STEAP4, STIM1, STIM2, STK3, STK4, STPG2, STRN, STXBP1, STXBP6, SUSD5, SUZ12, SV2C, SYNE1, SYNE2, SYNGR2, SYNGR3, SYNPO2, SYNPO2L, SYNRG, SYT1, SYTL2, TAB2, TACC1, TADA2A, TAF1B, TAFA2, TAMM41, TANGO6, TAOK3, TBC1D32, TBC1D8, TBCK, TBL1X, TBX1, TBXA2R, TCF4, TCF7L1, TCIRG1, TDRKH, TEDC1, TEN1, TENM2, TESK2, TEX2, TEX9, TFCP2, TFPI, TG, TGFBR1, TH, THADA, THAP12, THSD4, THSD7B, TLCD2, TLCD5, TLK1, TLL1, TLL2, TLR3, TMC1, TMC6, TMCC3, TMEM143, TMEM156, TMEM184A, TMEM184B, TMEM200B, TMEM217, TMEM244, TMEM45B, TMOD3, TMPRSS11D, TMPRSS7, TMT1A, TMTC3, TNFAIP8, TNFRSF11A, TNIK, TNK2, TNKS, TNRC18, TNRC6B, TNS1, TOP1MT, TOP6BL, TOX, TP63, TP73, TPPP3, TPRG1, TPRN, TRAF2, TRAF4, TRAF7, TRANK1, TRAPPC6A, TRAPPC9, TRIM17, TRIM36, TRIM47, TRIO, TRIP4, TRIT1, TRMO, TRMT9B, TRPC6, TRPM1, TRPM4, TRPS1, TRRAP, TSHZ1, TTBK2, TTC19, TTC27, TTI2, TTYH3, TUBB2A, TULP1, TUSC3, TWIST2, TXNDC12, TXNDC16, TXNRD1, TXNRD2, TYW1, UBAP2, UBE2E2, UBE2J2, UBE2N, UBL4A, UBN2, UBXN10, UCHL1, UGP2, ULK1, UNC119B, UNC13A, UNC13B, UNC5D, UNC79, UPK1A, UPK1B, UQCRC2, URB1, USP2, USP24, USP4, USP43, USP47, USP49, USP6NL, UST, UTRN, UVRAG, VAMP2, VASH1, VAV2, VAV3, VDR, VEGFB, VGLL4, VIT, VMP1, VNN2, VPS13A, VPS13B, VPS35L, VPS37C, VRK2, VSIG1, VSIG10, VSIG2, VSNL1, VSTM2L, VWA2, VWA3B, VWA8, VWC2, WDFY2, WDFY3, WDHD1, WDR35, WDR72, WDR81, WLS, WNT10A, WNT11, WNT3A, WNT4, WNT7B, WWTR1, XIRP2, XKR9, XXYLT1, YAP1, ZBTB2, ZBTB20, ZBTB7A, ZC3H7A, ZFHX3, ZFPM2, ZFTA, ZFYVE16, ZG16B, ZMAT3, ZMIZ1, ZNF239, ZNF365, ZNF366, ZNF385B, ZNF407, ZNF469, ZNF556, ZNF593, ZNF608, ZNF609, ZNF622, ZNF714, ZNF804A, ZNF827, ZRANB2, ZSCAN25
Column: Data_Sheet_1.xlsx-Table_S3-Unnamed_12
Caption: Sequence and location of DER-specific and control guide RNAs  Click here for additional data file

Genes (2200): AAGAB, AASS, ABCA12, ABCA6, ABCA8, ABCB1, ABCB11, ABCC1, ABCC3, ABCC4, ABCD3, ABCE1, ABHD14A-ACY1, ABHD16B, ABI3BP, ABR, ABRA, ABTB1, ABTB3, ACAP1, ACKR3, ACO1, ACOT11, ACOX1, ACP3, ACRV1, ACSBG2, ACSL1, ACTG1, ACTR3, ACTRT1, ACVR1, ACVR1C, ACVR2A, ADAM11, ADAM28, ADAM29, ADAM7, ADAM9, ADAMTS10, ADAMTS3, ADAMTS5, ADAMTS6, ADAMTS7, ADAMTSL5, ADAP1, ADCY1, ADCY10, ADCY8, ADGRA2, ADGRA3, ADGRB1, ADGRB2, ADGRF1, ADGRF4, ADGRG6, ADGRL2, ADGRL3, ADGRL4, ADK, ADORA2A, ADPRHL1, ADRA1D, AEBP1, AEBP2, AFDN, AFG2A, AFG3L2, AGA, AGL, AGMO, AGPAT2, AGPAT4, AGR3, AGRN, AGTR1, AGTR2, AHCYL1, AHDC1, AHR, AIMP1, AJUBA, AK3, AK4, AKAP12, AKAP13, AKIRIN2, AKR1B15, AKR1C3, AKT2, ALCAM, ALDH1L2, ALDH3B2, ALDOA, ALG10B, ALG5, ALKBH8, ALPK1, ALX1, AMIGO2, ANGPT1, ANGPTL3, ANGPTL6, ANK1, ANK3, ANKDD1B, ANKH, ANKLE1, ANKRD13C, ANKRD13D, ANKRD17, ANKRD28, ANKRD31, ANKRD33B, ANKRD6, ANKRD65, ANKUB1, ANLN, ANOS1, ANPEP, ANTKMT, ANTXR2, ANTXRL, ANXA1, ANXA10, ANXA13, AOC1, AP3M2, AP4S1, APBB2, APOBEC3D, APOL1, APRT, AQP9, AREG, ARFIP1, ARHGAP15, ARHGAP18, ARHGAP22, ARHGAP24, ARHGAP32, ARHGAP35, ARHGAP45, ARHGEF16, ARHGEF25, ARHGEF28, ARHGEF3, ARHGEF6, ARID1A, ARID5B, ARL4A, ARL4C, ARL8B, ARMC9, ARPC1B, ARPP19, ARSI, ARSJ, ART3, ASAH2, ASAP3, ASB5, ASB7, ASCC3, ASCL2, ASH1L, ASTE1, ATAD2B, ATF3, ATF7IP, ATG16L1, ATG16L2, ATG4D, ATG7, ATL2, ATM, ATOSA, ATP10D, ATP11B, ATP23, ATP6V0A4, ATP6V1E1, ATP6V1G3, ATP6V1H, ATP8B1, ATP9A, ATRIP, ATRN, AUTS2, AVP, B3GALT2, B3GNT3, B3GNT4, B3GNT5, B3GNT7, B4GALNT2, B4GALT6, BACE1, BACE2, BAIAP2L2, BANK1, BATF3, BBS12, BCAS1, BCAS2, BCAS3, BCHE, BCKDHB, BCL2L14, BCL6, BCOR, BCORL1, BDH1, BDNF, BEND3, BEND5, BEST1, BET1, BFSP1, BICD2, BIRC3, BIRC7, BLOC1S3, BLVRA, BLZF1, BMAL2, BMI1, BMP1, BMP2, BMPER, BMPR1B, BORA, BRD10, BRD9, BRI3, BRINP1, BRMS1L, BTBD17, BTBD2, BTG1, BTG3, BTN3A2, C11orf87, C16orf86, C19orf25, C1GALT1, C1QTNF1, C1QTNF12, C1QTNF2, C1QTNF5, C1QTNF7, C1orf105, C20orf204, C2CD2, C2CD3, C2CD4A, C3AR1, C3orf18, C3orf49, C3orf52, C4orf33, C4orf51, C5orf46, C6orf141, C6orf52, C7orf33, C8B, C8orf34, C8orf88, C9, C9orf85, CA2, CA8, CAB39, CABCOCO1, CABLES1, CACHD1, CACNA2D1, CACYBP, CALCRL, CALD1, CALHM2, CALML5, CAMK2B, CAMK2N1, CAMKK1, CAMSAP1, CAMSAP3, CARD6, CASP4, CAST, CASZ1, CAV2, CBFA2T2, CBLB, CBR1, CBS, CBX4, CC2D1A, CCBE1, CCDC13, CCDC172, CCDC178, CCDC185, CCDC190, CCDC3, CCDC42, CCDC57, CCDC68, CCKAR, CCKBR, CCL20, CCN5, CCNA1, CCND3, CCNE1, CCNYL1, CCRL2, CCSAP, CCSER1, CCSER2, CD163L1, CD200, CD200R1L, CD226, CD248, CD274, CD28, CD2AP, CD302, CD34, CD36, CD58, CD83, CDAN1, CDC14B, CDC42BPA, CDC42EP1, CDC42EP2, CDC42EP3, CDC42EP4, CDC7, CDCA7L, CDH18, CDH2, CDH26, CDH5, CDH7, CDH9, CDK1, CDK14, CDK17, CDK6, CDKN2A, CDKN2B, CDKN2C, CDS1, CDV3, CEBPA, CEBPG, CELSR1, CELSR3, CEMIP, CENPE, CENPN, CENPX, CEP126, CEP128, CEP152, CEP170B, CEP97, CERCAM, CERT1, CES4A, CFAP144, CFAP20DC, CFAP251, CFAP300, CFAP46, CFAP54, CFAP58, CFAP74, CFDP1, CFH, CFLAR, CGB8, CH25H, CHAC2, CHCT1, CHD9, CHGB, CHL1, CHML, CHP2, CHPT1, CHRM3, CHST3, CHST6, CHST9, CHSY3, CIB1, CIBAR2, CIDEC, CIROZ, CITED2, CITED4, CLASP2, CLCA4, CLCF1, CLCN1, CLDN12, CLDN16, CLDN7, CLEC18A, CLEC2A, CLIC5, CLINT1, CLIP2, CLIP4, CLMN, CLSTN1, CLVS2, CMTM7, CMYA5, CNN2, CNOT1, CNOT2, CNOT6L, CNOT7, CNTLN, CNTN1, CNTN6, CNTNAP5, COBLL1, COL11A1, COL16A1, COL18A1, COL23A1, COL24A1, COL4A2, COL4A6, COL5A2, COL8A1, COL8A2, COL9A2, COLEC11, COLGALT1, COMP, CORO6, CORT, COX8C, CP, CPA6, CPAP, CPM, CPNE4, CPNE7, CPQ, CPT1A, CRABP2, CRACDL, CRADD, CRB3, CRCT1, CREB1, CREB5, CRELD2, CRIP2, CRYAA, CRYBG1, CRYM, CSGALNACT2, CSMD1, CSPG4, CSRNP2, CSRP3, CST4, CST6, CTAGE1, CTHRC1, CTIF, CTLA4, CTNNA1, CTNND2, CTSC, CTSO, CTSS, CTSZ, CTTNBP2, CTTNBP2NL, CTXN3, CUBN, CUEDC1, CUL2, CUX1, CUZD1, CXCL13, CXCL8, CXXC4, CXXC5, CYB561, CYB5A, CYB5R3, CYFIP2, CYGB, CYP27B1, CYP2J2, CYP2U1, CYP2W1, CYP3A7, CYP4X1, CYP51A1, CYRIA, CYRIB, CYYR1, DAB2IP, DACH1, DACT1, DAD1, DAGLA, DBNDD2, DCAF17, DCBLD1, DCBLD2, DCDC2, DCHS2, DCLK2, DCLK3, DDX10, DDX17, DDX25, DDX59, DENND10, DENND1B, DENND2D, DEPDC1, DERA, DESI2, DGCR6L, DHCR24, DHRS12, DHRS2, DHRS7, DHX8, DIO2, DIP2B, DIP2C, DIPK1A, DIPK2A, DIS3, DIS3L2, DISP3, DIXDC1, DLC1, DLG2, DLX2, DMD, DMRT2, DMRTA2, DNAAF9, DNAH5, DNAH8, DNAI3, DNAJA2, DNAJB6, DNAJC22, DNAJC5B, DNAL1, DNASE1L1, DNMBP, DOCK10, DOCK5, DOCK6, DOK1, DOK6, DOK7, DPF1, DPF3, DPYSL3, DRAP1, DSC1, DSG3, DSP, DST, DTHD1, DTNBP1, DUSP1, DUSP19, DUSP2, DUSP9, DUT, DYNLL1, DYNLRB2, DZIP1, EAF2, EBF1, EBF2, ECHDC1, EDIL3, EDN2, EDNRA, EEA1, EED, EEF1A1, EEF2K, EEF2KMT, EFCAB11, EFEMP1, EFHB, EFHD2, EFNA5, EGF, EGFL7, EGFLAM, EGFR, EGR3, EIF2D, EIF4A2, EIF4E3, EIF4G3, EIF5, ELFN1, ELK3, ELOVL1, ELOVL6, ELP3, EMB, EMC2, EMID1, EML6, EMP3, ENC1, ENOX1, ENTPD8, ENTREP1, ENTREP2, EP400, EPAS1, EPB41, EPB41L1, EPB41L2, EPC1, EPDR1, EPHA2, EPHA3, EPHA4, EPHA6, EPHA7, EPHB4, EPHB6, EPPK1, EPS15, EPS8L1, ERAP1, ERAP2, ERCC1, ERF, ERICH1, ERO1A, ERRFI1, ESPN, ESR1, ESRP1, ESX1, ETS1, ETV1, ETV3, EVA1B, EVA1C, EVI5, EVX1, EXD1, EXD3, EXOC2, EXOSC2, EYA1, EYA2, EYA4, EYS, F13A1, FAAP20, FABP7, FADS3, FAH, FAM117B, FAM120B, FAM133B, FAM13A, FAM151B, FAM167A, FAM171A1, FAM184A, FAM185A, FAM193A, FAM193B, FAM20A, FAM216B, FAM241B, FAM3C, FAM50A, FAM50B, FAM53A, FAM90A1, FANCM, FAR1, FASN, FAT1, FAT3, FAT4, FBLIM1, FBLN2, FBLN5, FBN1, FBXL2, FBXO25, FBXO32, FBXW11, FBXW7, FCER1A, FER, FER1L6, FERRY3, FES, FETUB, FEZ1, FEZ2, FGD6, FGF1, FGF18, FGF7, FGFR3, FGFRL1, FGR, FHIP1A, FIBCD1, FILIP1L, FJX1, FKBP4, FLI1, FLVCR1, FLYWCH2, FMNL2, FNDC11, FNDC3B, FNDC4, FOSB, FOXA1, FOXD1, FOXK1, FOXN2, FOXO6, FOXP1, FOXP2, FRMD3, FRMD6, FRRS1, FRYL, FRZB, FST, FSTL3, FTCD, FTL, FUBP1, FUNDC1, FUOM, GAA, GAB1, GABRP, GABRR3, GADD45A, GADD45B, GADD45G, GAK, GAL3ST2, GALNT2, GALNT7, GAPVD1, GARNL3, GAS2, GAS6, GASK1B, GATB, GATD3, GBE1, GBF1, GBP6, GC, GCFC2, GCNT1, GDPD4, GDPD5, GET3, GGT7, GIMAP2, GIMAP8, GIPC2, GJA1, GJA10, GJB2, GJC1, GLI2, GLI3, GLIPR2, GLIS3, GLRA2, GLRB, GLRX2, GML, GNAT3, GNE, GOLGA6L7, GOLIM4, GON7, GORASP2, GOSR1, GPATCH1, GPC1, GPC3, GPC6, GPD2, GPR153, GPR176, GPR20, GPR55, GPR85, GPR87, GPT2, GRAMD2B, GRB10, GREB1L, GREM2, GRIA1, GRIA3, GRIK2, GRIN2D, GRIP1, GRM5, GRM8, GRTP1, GRXCR1, GSDMC, GSDMD, GSE1, GSG1, GSTM1, GTF2H5, GUCY1B1, GXYLT1, GYPA, H1-2, HAAO, HAGHL, HAPLN2, HAPLN3, HAS2, HAS3, HBP1, HCRTR1, HDAC9, HEATR6, HECA, HECTD1, HECW2, HEMK2, HERC3, HERC6, HES2, HES4, HEY1, HGFAC, HGSNAT, HHAT, HHEX, HHIPL2, HID1, HIF1A, HIF3A, HINT1, HIPK3, HLF, HMCN1, HMGB1, HMGCLL1, HMGN5, HMHB1, HNRNPA3, HNRNPF, HOATZ, HOXA1, HOXD11, HPCAL1, HS3ST2, HS6ST1, HS6ST2, HSD17B13, HSDL2, HSF2BP, HSP90AB1, HSPA13, HSPA8, HSPBAP1, HTRA1, HTT, HYCC2, IDO2, IFIT2, IFIT3, IFNAR1, IFNK, IFRD1, IGF2BP1, IGFBP3, IKBKG, IKZF3, IL11, IL12RB1, IL12RB2, IL15, IL17C, IL17RA, IL1RAP, IL20RB, IL21, IL22, IL33R, ILDR1, ILRUN, IMPDH1, IMPG1, ING1, INO80C, INO80D, INPP4B, INPP5A, INSIG1, INSIG2, IPCEF1, IPMK, IQCK, IQGAP2, IRAG2, IRAK3, IRF2, IRF2BP2, IRF2BPL, IRF4, IRF7, IRX1, ISM2, ISYNA1, ITGA2, ITGAE, ITGB2, ITGB3, ITGB3BP, ITGB6, ITM2C, ITPKA, ITPRID2, JADE1, JADE2, JAG2, JAK3, JPH1, KANK1, KANK2, KANK4, KAT6B, KATNA1, KCNAB2, KCNE4, KCNG1, KCNH2, KCNH7, KCNIP2, KCNJ18, KCNK18, KCNK2, KCNMB2, KCNQ1, KCNS1, KCNS3, KCTD12, KCTD16, KCTD3, KDELR3, KDM2B, KDM3A, KDM4C, KDM6A, KIAA0232, KIAA0825, KIAA1755, KICS2, KIDINS220, KIF11, KIF13B, KIF26B, KIF2B, KIF2C, KIZ, KLF1, KLF10, KLF12, KLF13, KLF4, KLF5, KLHL13, KLHL30, KLHL32, KLHL38, KLK6, KPNA1, KRAS, KREMEN1, KRT16, KRT20, KRT23, KYNU, L1TD1, LAMA2, LAMA3, LAPTM5, LARGE2, LARP4B, LARS2, LAT2, LAX1, LDAH, LEPROT, LFNG, LGALS8, LGMN, LGSN, LHCGR, LHFPL2, LHFPL6, LHX1, LIF, LIMS1, LIN28B, LIN7B, LINGO2, LMF2, LMNTD1, LMO3, LMO7, LMOD3, LNPK, LOX, LPCAT1, LPIN2, LPO, LPXN, LRCH3, LRFN4, LRFN5, LRMDA, LRP12, LRP1B, LRRC1, LRRC31, LRRC3B, LRRC43, LRRC8E, LRRFIP2, LRRIQ3, LRRN1, LRRN3, LRRN4, LRTM2, LSM14B, LSM6, LSP1, LTB4R, LTBP1, LTBP3, LTBR, LUZP2, LY6E, LYPD6, LYPLAL1, MAB21L4, MACC1, MACF1, MACROD2, MAD1L1, MAD2L2, MAFK, MAGI3, MALL, MAML3, MAMLD1, MAN2B2, MANBA, MANSC1, MAP1B, MAP1LC3C, MAP2, MAP2K3, MAP3K13, MAP3K20, MAP3K7CL, MAP4, MAPK10, MAPK12, MARCHF1, MARCHF10, MARCHF4, MARCHF5, MARCHF6, MARK1, MARK3, MARS2, MAST4, MATN2, MATN3, MB, MBD2, MBL2, MBNL1, MBNL2, MBP, MC1R, MC3R, MC4R, MCC, MCF2L2, MCHR2, MCRIP2, MCTP2, MCUB, MDFIC, MDGA1, MDH2, MECOM, MED13, MED18, MED4, MED6, MEDAG, MEF2A, MEF2C, MEI4, MELK, MELTF, MET, METAP1, METTL17, METTL18, METTL21C, METTL22, METTL26, METTL4, MEX3D, MFAP2, MGAT5, MGST2, MIB1, MID1, MIDN, MIER1, MIGA1, MINDY2, MISP, MISP3, MLIP, MLX, MMADHC, MME, MMP13, MMP2, MMP23B, MMP25, MMP28, MMP7, MMUT, MOCS1, MOK, MORC3, MOSPD1, MPDZ, MRAP2, MRC2, MRPL1, MRPL4, MRPS16, MRPS18A, MRTFA, MRTFB, MSR1, MSRB3, MT1A, MT1F, MTAP, MTERF4, MTHFD1L, MTMR10, MTMR11, MTNR1B, MUC15, MUC5AC, MUSK, MUTYH, MXRA8, MYCL, MYCT1, MYH14, MYH3, MYO1B, MYO1C, MYO1G, MYO3B, MYOF, MYOZ2, MYRFL, NAALADL2, NANOS1, NAPG, NARS2, NBAS, NCAPG2, NCK2, NCKAP5, NCKAP5L, NCOA2, NCOA7, NCOR2, NDUFV2, NECTIN3, NEDD4, NEDD4L, NEDD8, NEDD9, NEFL, NEIL3, NET1, NEURL1B, NFATC1, NFATC2, NFATC3, NFE2L2, NFE2L3, NFIA, NFIB, NFIC, NFIL3, NFKB1, NGDN, NGF, NGFR, NHERF2, NHLRC4, NHSL1, NHSL3, NIBAN1, NIBAN2, NICOL1, NIF3L1, NKAIN2, NKAIN3, NKPD1, NKX2-6, NMBR, NOBOX, NOCT, NOG, NOL4L, NOVA1, NOX4, NPAP1, NPB, NPC1L1, NPFFR2, NPY, NR2F2, NRBF2, NRCAM, NRG1, NRN1, NRP1, NRP2, NRSN2, NRXN1, NRXN2, NRXN3, NSG1, NSMAF, NSMCE3, NT5C, NT5C2, NT5C3B, NT5M, NTHL1, NTMT1, NTN3, NTNG1, NTRK1, NTRK2, NTSR1, NUDT12, NUDT14, NUP214, NYAP1, NYNRIN, OAT, OAZ3, OBSL1, OCIAD2, OCLN, ODC1, ODF2, OIT3, OLFML2B, OPA1, OPCML, OPN5, OPRK1, OPTC, OR10V1, OR13G1, OR2V1, OR5K1, ORAI2, ORM1, ORMDL3, OSBP2, OSBPL3, OSBPL5, OSBPL9, OSM, OSMR, OTUB1, OTUD1, OTULIN, OXR1, PABPC1, PACS1, PAFAH1B1, PAG1, PAK1, PALLD, PALMD, PANK1, PANX2, PAPOLG, PAPPA, PAPSS2, PARD3, PARD3B, PARP16, PARP8, PAX9, PBX1, PCCA, PCDH15, PCDH18, PCDH7, PCMTD1, PCSK1, PCSK4, PCSK9, PDCD1, PDCD1LG2, PDE1A, PDE3A, PDE4B, PDE4D, PDE4DIP, PDE6G, PDGFA, PDGFB, PDGFC, PDHA2, PDLIM1, PDLIM2, PDLIM3, PDLIM5, PDSS2, PDZK1IP1, PDZRN4, PEBP1, PEBP4, PFKFB3, PGAP1, PGAP2, PGCKA1, PGF, PGM3, PHACTR1, PHACTR2, PHACTR4, PHC1, PHKB, PHLDB2, PHLPP1, PHOX2A, PHTF1, PHTF2, PI4K2A, PID1, PIDD1, PIGZ, PIK3C2G, PIK3CB, PIK3IP1, PIM1, PISD, PITPNA, PITPNC1, PITPNM1, PITX3, PJA1, PKIA, PKN2, PKP1, PKP4, PLA2G4A, PLA2G7, PLAAT3, PLAC8, PLAGL1, PLAGL2, PLB1, PLCE1, PLCG2, PLCH2, PLD1, PLD6, PLEC, PLEKHA5, PLEKHA7, PLEKHF2, PLEKHM3, PLG, PLIN3, PLIN4, PLK2, PLPP2, PLPP4, PLPPR1, PLSCR4, PLXDC2, PLXNB2, PMFBP1, PMP2, PNKP, PNMA8A, PNMA8B, PNPLA2, PNPT1, PNRC1, PODNL1, POF1B, POFUT3, POLQ, POLR3C, POM121L12, POMGNT2, POPDC2, POU2F1, POU2F2, POU3F2, PPA1, PPARA, PPARG, PPARGC1A, PPIF, PPM1K, PPP1CA, PPP1CB, PPP1R12B, PPP1R14A, PPP1R3A, PPP1R3C, PPP1R9A, PPP1R9B, PPP2R5C, PPP2R5E, PPP4R3B, PQBP1, PRCD, PRDM1, PRDM14, PRDM9, PRDX5, PRELID2, PREP, PREX1, PRICKLE2, PRKACB, PRKAR1B, PRKCH, PRKD2, PRKG1, PRMT6, PROC, PROM1, PROM2, PRR15, PRR16, PRR20C, PRR22, PRR36, PRR5, PRR5-ARHGAP8, PRR5L, PRRG4, PRRT4, PRSS12, PRTFDC1, PRXL2A, PSAT1, PSD2, PSD3, PSG5, PSKH2, PSMA2, PSMB1, PSMB7, PSMD10, PSPC1, PSPH, PSTPIP1, PSTPIP2, PTCHD4, PTGER4, PTGS1, PTHLH, PTK2, PTK6, PTMA, PTP4A2, PTPN13, PTPN14, PTPN2, PTPRC, PTPRD, PTPRG, PTPRK, PTPRM, PTPRO, PTPRZ1, PTRH2, PWWP2B, PWWP3A, PXDN, PYCR1, PYHIN1, QKI, QPCT, QTMAN, R3HDM4, RAB12, RAB18, RAB24, RAB27B, RAB28, RAB30, RAB35, RAB3B, RAB3GAP1, RAB3GAP2, RAB7A, RABAC1, RABGAP1L, RABGGTB, RABL2A, RAC1, RAC2, RAC3, RAD18, RAD21L1, RAD51AP2, RAD51B, RAD54B, RAG2, RAI14, RALBP1, RALGDS, RANBP3L, RANBP6, RAP1GAP2, RAP1GDS1, RAPGEF2, RAPGEF3, RAPGEF4, RAPH1, RARB, RARRES1, RASA3, RASD2, RASGEF1B, RASSF10, RASSF6, RB1, RBBP8, RBFOX2, RBIS, RBM43, RBM47, RBMS1, RBMS2, RBMS3, RBP1, RCC1, RCL1, RDH14, REEP3, RELN, REPS1, RERE, RERGL, REST, RET, RETREG1, REV1, RFC1, RFC3, RFESD, RFPL4B, RFX3, RGCC, RGS10, RGS17, RGS19, RGS2, RHBDF1, RHBDL1, RHOBTB1, RHOC, RHOT2, RHOU, RHPN2, RIC1, RIMS1, RIMS2, RIN2, RINL, RIOX1, RIPK1, RIPK2, RIPK4, RIPOR2, RMDN2, RND3, RNF11, RNF128, RNF145, RNF2, RNF213, RNF217, RNF224, RNF24, RNF43, RNGTT, RNLS, ROBO1, ROBO2, ROPN1, RORA, ROS1, RPAIN, RPL10L, RPL36, RPRD1A, RPS6KA5, RPS6KL1, RPTN, RREB1, RSBN1L, RTL10, RTN4, RUFY4, RUNDC3B, RUNX1, RUNX1T1, RUNX2, RUNX3, RWDD4, RXFP1, RYR1, S100A5, S100A7A, S1PR3, SACK1G, SACS, SAMD11, SAMD13, SAMD4A, SAMD9, SAP25, SAR1A, SARDH, SATB2, SBK3, SCAF11, SCAP, SCG2, SCGN, SCN1A, SCN3A, SCN9A, SCNN1D, SELENOO, SEM1, SEMA3A, SEMA3C, SEMA3D, SEMA6B, SEMA6D, SEMA7A, SENP8, SEPTIN11, SEPTIN9, SERPINB1, SERPINB11, SERPINB12, SERPINB2, SERPINB5, SERPINB7, SERPINE2, SERPING1, SESN1, SEZ6L, SFR1, SFRP1, SH2B3, SH2D2A, SH3BP1, SH3BP2, SH3KBP1, SH3PXD2A, SH3RF1, SHCBP1L, SHISA2, SHISA5, SHISAL1, SHOC1, SHOC2, SHROOM3, SIAH1, SIGIRR, SIK1, SIM1, SIX3, SIX5, SKI, SKIDA1, SLC10A6, SLC10A7, SLC11A2, SLC12A7, SLC12A8, SLC13A1, SLC13A5, SLC14A2, SLC16A12, SLC16A3, SLC16A7, SLC16A8, SLC19A1, SLC1A2, SLC22A23, SLC22A3, SLC22A31, SLC22A4, SLC25A1, SLC25A22, SLC25A29, SLC25A31, SLC26A5, SLC26A6, SLC26A7, SLC27A2, SLC29A1, SLC2A13, SLC2A14, SLC2A7, SLC34A2, SLC35A3, SLC35B3, SLC35F2, SLC35F3, SLC35H1, SLC38A11, SLC38A2, SLC38A4, SLC38A9, SLC40A1, SLC44A3, SLC45A1, SLC45A4, SLC46A1, SLC49A3, SLC4A7, SLC52A2, SLC5A12, SLC6A14, SLC6A15, SLC6A8, SLC75A1, SLC7A11, SLC7A14, SLC7A5, SLC8A3, SLC9A5, SLCO4C1, SLIT2, SLITRK1, SLITRK6, SLMAP, SLU7, SMAD3, SMAD7, SMARCA2, SMIM1, SMIM18, SMIM30, SMIM5, SMLR1, SMOC1, SMOX, SMR3A, SMTN, SMU1, SMYD2, SMYD3, SNAI1, SNAI2, SNCA, SNRNP27, SNTB2, SNX12, SNX16, SNX22, SNX25, SNX31, SNX32, SNX7, SNX8, SOCS3, SORL1, SOS1, SOWAHD, SOX18, SOX2, SOX5, SOX7, SP100, SPACA9, SPAG16, SPAG17, SPATA18, SPATA2L, SPATA31D1, SPATS2L, SPCS3, SPEF2, SPIDR, SPINDOC, SPINK5, SPMIP3, SPOCK3, SPOP, SPOPL, SPP2, SPRED2, SPRR1B, SPRY2, SPSB2, SPTBN1, SPTLC2, SPTSSA, SRC, SRCAP, SRCIN1, SRP54, SRPK2, SRSF12, SSBP2, SSBP4, SSR1, SSR4, SSTR1, ST18, ST3GAL4, ST3GAL6, ST8SIA4, STAG1, STAM, STAM2, STARD13, STAT1, STAT4, STEAP3, STIM2, STK24, STK3, STMND1, STOM, STPG2, STRN, STXBP1, STXBP6, SUCLA2, SUPT7L, SUSD5, SUZ12, SYK, SYNDIG1, SYNE2, SYNGR2, SYNGR3, SYNPO2L, SYNRG, SYT8, SYTL2, TAB2, TACC1, TADA2A, TAF1B, TAFA2, TAMM41, TANGO6, TANK, TAOK3, TARS1, TARS2, TAX1BP1, TBC1D1, TBC1D32, TBC1D8, TBC1D9, TBL1X, TBX1, TBXA2R, TCF4, TCIRG1, TCP11L2, TEAD3, TEDC1, TENM2, TENM4, TERF1, TESPA1, TET2, TEX2, TEX22, TEX26, TEX35, TEX9, TFF3, TFPI, TG, TGFBI, TGFBR1, TGFBR2, TGOLN2, TH, THADA, THAP12, THEMIS, THOC1, THSD4, THSD7A, THSD7B, THUMPD2, TIAM2, TJP2, TLCD2, TLCD5, TLK1, TLL1, TLL2, TLR10, TLR4, TM4SF1, TM4SF18, TM4SF20, TMA16, TMC6, TMCC3, TMEM156, TMEM17, TMEM174, TMEM178A, TMEM182, TMEM184A, TMEM200B, TMEM217, TMEM244, TMEM45B, TMEM82, TMPRSS11D, TMPRSS11F, TMT1A, TMTC3, TMX3, TNFAIP2, TNFAIP8, TNFRSF11A, TNFRSF18, TNFRSF19, TNFSF10, TNIK, TNNI1, TNRC18, TNRC6B, TNS1, TNS2, TNS3, TOP1MT, TOP6BL, TP63, TP73, TPBG, TPK1, TPPP3, TPRN, TRAF3IP2, TRAF4, TRAF7, TRANK1, TRAPPC9, TREM1, TRIM17, TRIM32, TRIM36, TRIM47, TRIM9, TRIO, TRIP4, TRIT1, TRMO, TRMT11, TRMT61A, TRMT9B, TRPC6, TRPM4, TRPS1, TRRAP, TSG101, TSHZ1, TSHZ3, TSLP, TSN, TSPAN12, TSPAN4, TSSK1B, TTBK2, TTC1, TTC29, TTC32, TTC6, TTI2, TTPAL, TTYH3, TUBA4A, TUBB2A, TUSC1, TUSC3, TWF1, TWIST2, TWSG1, TXNDC16, TXNDC5, TXNRD1, TYR, TYRP1, TYW5, UAP1, UBA5, UBAC2, UBALD2, UBAP2, UBASH3B, UBE2F, UBE2J2, UBE2U, UBL4A, UBN1, UBN2, UBXN10, UCHL1, UGCG, UGP2, UGT2B7, ULBP2, ULBP3, ULK1, UNC119B, UNC5B, UNC5D, UNC80, UNC93B1, UPK1B, UPP1, UQCRC2, URB2, USH2A, USP2, USP43, USP47, USP6NL, UTP25, UTRN, VAMP2, VAMP3, VAMP4, VASH1, VAV2, VAV3, VDR, VEGFC, VGLL4, VIP, VIT, VNN2, VPS37C, VPS4B, VRK2, VSIG10, VSIG2, VSNL1, VSTM2L, VWA2, VWA3B, VWC2L, WDFY3, WDHD1, WDR18, WDR72, WDR75, WDR81, WDSUB1, WLS, WNK1, WNT10A, WNT11, WNT2B, WNT3, WNT3A, WNT4, WNT5A, WNT7B, WWC3, XDH, XKR9, XPNPEP1, YARS2, ZBBX, ZBED2, ZBP1, ZBTB2, ZBTB7A, ZBTB7C, ZC3H7A, ZDHHC11, ZDHHC19, ZFHX3, ZFPM2, ZFTA, ZFYVE9, ZG16B, ZMAT3, ZMYND19, ZNF121, ZNF205, ZNF214, ZNF217, ZNF233, ZNF239, ZNF33A, ZNF365, ZNF385B, ZNF395, ZNF407, ZNF429, ZNF469, ZNF474, ZNF552, ZNF556, ZNF574, ZNF592, ZNF608, ZNF609, ZNF622, ZNF644, ZNF714, ZNF800, ZNF804A, ZNF860, ZP4, ZRANB2, ZSCAN25, ZSWIM2, ZSWIM7, ZWINT, ZZZ3
Column: Data_Sheet_1.xlsx-Table_S3-Unnamed_27
Caption: Sequence and location of DER-specific and control guide RNAs  Click here for additional data file

Paper: PMC7758344 (part 1 of 3)
